Paper: PMC11952341
Gene lists read by software from the paper's tables and supplementary files (Rummagene). Names were converted to human gene symbols, whatever the organism studied; row order is not kept.

Column: nihpp-2025.03.06.641952v1.nxml-Table_4-Gene
Genes (18): APOE CCL14 CCL18 CCL2 CCL20 CCL3 CXCL2 CXCL8 EGR3 FGA FGB FGG HRG NR2E1 NR4A1 RHOB SERPINE1 VCAM1
